Gene lists read by software from the paper's tables and supplementary files (Rummagene). Names were converted to human gene symbols, whatever the organism studied; row order is not kept.

Genes (11): ACACA ACLY ELOVL6 G6PD LEPR LIPE ME1 PPIA SCD SREBF1 TOP2B
Column: ijms-22-01768.nxml--Full_Gene_Name
Caption: genes were chosen based on their key role in lipid metabolism or energy homeostasis (**Table 1**)  Taq-man probes/primers with corresponding metabolic functions used in the studyFatty acid synthaseG6PDME1ACLYACACASCDELOVL6Phosphoenolpyruvate carboxykinase 1Peroxisome proliferator activated receptor gammaSREBF1Lipoprotein lipaseLIPELeptinLEPRCollagen type I alpha 2 chainGrowth arrest and DNA damage inducible gammaHeat shock protein family A member 1BPappalysin 2Beta-2 microglobulinPPIATOP2B

Paper: PMC7916650
